Paper: PMC4113484
Gene lists read by software from the paper's tables and supplementary files (Rummagene). Names were converted to human gene symbols, whatever the organism studied; row order is not kept.

Column: NIHMS566189-supplement-Supp_Tables_1-5.xls-ST_5-Unnamed_3
Caption: no such interactions are detected in adult mouse brains (Extended Data Fig. 1 and **Supplementary Table 1**)
Genes (140): ADGRL4 AFF3 AFG1L ANXA1 ARID1B ARID5B ARL15 BARHL1 BARHL2 BCL11A BCL11B BHLHE22 BNC2 CADM1 CASZ1 CTBP2 DACH1 DCAF12L2 DLX6 DMRT2 DRGX EBF1 EBF3 EMX2 ESRRB ESRRG EYA1 FBXO8 FIGN FOXB2 FOXD3 FOXG1 FOXP1 FOXP2 GATA3 GBX2 GSX1 GXYLT1 HDAC9 HHIP ID4 IKZF1 ISL1 KCNS3 KCTD15 KIF14 LBX1 LHX1 LHX2 LHX9 LMBR1 LMO1 LMO3 LMO4 MAB21L1 MAFB MARCKS MBD5 MECOM MEF2C MEIS1 MEIS2 MICALL2 MLLT10 MSI2 MYT1L NFIA NPAS3 NR2F1 NR2F2 NR4A2 NTM ONECUT1 OTP OTX1 OTX2 PAX2 PAX5 PAX6 PAX9 PBX3 PITX2 POLR3B POU3F1 POU3F2 POU3F3 POU3F4 POU4F1 PRDM13 PRDM8 PROX1 PTBP2 PTPRD RUNX1T1 SALL3 SAR1B SATB1 SATB2 SIX2 SMAD3 SOX1 SOX14 SOX2 SOX21 SOX5 SOX6 SP3 SP5 SP8 SYNCRIP TBX2 TCF4 TFAP2A TFAP2B TLE4 TLX3 TMEM114 TNPO1 TOX TSHZ1 TSHZ2 TSHZ3 UBE2E3 VRK1 VTI1A WNT5A WWOX ZBTB18 ZEB2 ZFHX3 ZFHX4 ZFPM2 ZIC1 ZIC2 ZMIZ1 ZNF503 ZNF521 ZNF608 ZNF703 ZSWIM6

Column: NIHMS566189-supplement-Supp_Tables_1-5.xls-ST_5-Unnamed_18
Caption: no such interactions are detected in adult mouse brains (Extended Data Fig. 1 and **Supplementary Table 1**)
Genes (165): ADGRL2 ADK AFF3 AGAP1 AK8 AKAP6 AKT3 ALPK1 AP3B1 ARHGAP15 ARHGEF7 ARID5B ARL15 ARRDC3 ATG4C BCAS3 BCL11A BCL11B BNC2 CAMKMT CASZ1 CDCA7L CIBAR1 CLYBL CNTLN CNTN4 CTBP2 CUEDC1 CYLD CYP7B1 DACH1 DCDC1 DENND1A DENND1B DNAAF10 DNAH11 DPH6 DPYD DRGX EBF1 EHBP1 EMX2 EPC2 ERC2 ESRRG EVX1 EYA1 FANCL FIGN FOXG1 FOXP1 FOXP2 FTO FXR1 GPATCH2 GPATCH2L HDAC9 HHIP HNF4G HOXD9 IKZF1 IQCH IRX1 IRX6 JADE2 KCNU1 KCTD1 KCTD15 LBX1 LMO1 LMO4 LRMDA LRRC18 MACROH2A1 MAFB MBIP MCTP1 MCTP2 MECOM MEF2C MEIS1 MEIS2 MGMT MGST1 MLLT10 MPPED2 MYO3B MYT1L NEK6 NFIA NKX2-1 NOD2 NPAS3 NR2F2 NR4A2 NR5A2 NT5E OPCML PAX2 PAX5 PAX6 PDX1 PDZRN4 PEX14 PEX2 PITX1 PITX2 PKIA PKN2 PLCL1 PLSCR5 PLXNA2 POU3F1 POU3F2 POU3F3 PPIF PROX1 PTBP2 PTPRD RANBP17 RBFOX1 RPGRIP1L SALL1 SALL3 SATB1 SATB2 SIX3 SMAD3 SMIM21 SNX10 SOX5 SOX6 SP4 SP8 SPATS1 SRBD1 TAF4B TBX2 TCF4 TCF7L2 TENM1 TFAP2B TLE1 TOX TOX3 TSHZ2 TSHZ3 UBE3C UNCX VRK1 VRK2 VTI1A WDR72 WWOX ZBTB20 ZEB2 ZFHX3 ZFPM2 ZIC1 ZMIZ1 ZNF407 ZNF521 ZNF536 ZNF608 ZPBP

Column: NIHMS566189-supplement-Supp_Tables_1-5.xls-ST_5-Unnamed_19
Caption: no such interactions are detected in adult mouse brains (Extended Data Fig. 1 and **Supplementary Table 1**)
Genes (119): ADGRL2 AGAP1 AK8 AKT3 ANXA1 ATP5MC3 BARHL2 BRMS1L C1D CA8 CADM1 CCDC171 CDCA7 CDCA7L CHD9 DACH1 DCDC1 DENND1A DRGX DUSP29 EMX2 ESRRB ETAA1 EVX1 FAM241A FOXB2 FOXP1 FXR1 GALR1 GATA3 GPATCH2L GPD2 HNRNPA3 HS3ST5 ID4 IRX1 IRX2 IRX6 ISL1 KAT6B KCNU1 KIAA0825 LHX1 LNPK LRP12 MAFB MDH1 MECOM MEIS2 MGST1 MITF MKI67 MRPS23 MSC MSI2 MVB12B NBEA NFIA NOD2 NOX3 NPAS3 NR2F2 NR4A2 NT5C1B-RDH14 ONECUT1 OSTM1 OTX1 OTX2 PAPOLA PAX5 PBX3 PDZD8 PEX2 PITX1 PITX2 PKIA PKN2 POU3F2 POU3F4 PSAT1 PTBP2 RASEF RBFOX1 RFX4 SALL1 SALL3 SATB1 SATB2 SCML4 SHTN1 SIM1 SKAP2 SLC15A5 SMIM21 SNX20 SOX14 SOX21 SOX5 SP4 SPMIP7 TENM1 TENM3 TFAP2A TFAP2B TLE1 TLE4 TMEM174 TMEM182 TOX TSHZ3 UBE2E3 USH2A VRK2 WNT5A ZFPM2 ZMIZ1 ZNF521 ZNF608 ZNF644
